Paper: PMC11412896
Gene lists read by software from the paper's tables and supplementary files (Rummagene). Names were converted to human gene symbols, whatever the organism studied; row order is not kept.

Column: 41380_2024_Article_2513.nxml-Table_2-Genea
Genes (19): SLC35E2B, CCNY, SCN4A, METTL8, ACSF3, RBM28, DIXDC1, CAMK1G, SMAD6, TTBK1, GNAI1, EFR3A, ITGA5, CCDC102A, CUX1, SLC9C1, VGLL4, AIM2, SRF

Column: 41380_2024_Article_2513.nxml-Table_3-Probes
Genes (15): CARTPT, KDM2B, WBP1L, TGFBI, DIXDC1, ZIK1, LAIR1, LRRC32, GABBR1, VWC2, KCNAB3, CERS4, COMT, THRB, HFM1

Column: 41380_2024_2513_MOESM2_ESM.xlsx-Table_S2-UCSC_Reference_Gene_Name
Genes (81): SUN2, HDAC4, TNF, ANKRD11, C8orf58, TRPM5, SRF, FTHL17, SIX3, PEMT, CCDC102A, ZFP28, TTBK1, CPEB3, SPNS2, PI16, PRSS23, TOMM22, MAP2K3, NCF1, HSD17B8, EGFL8, CYTH3, NBEA, SLC9C1, SLC16A5, SLIT2, ESAM, CXCR1, NCAPG2, DEDD2, SERGEF, BPIFB2, GRIN2D, EPHA7, ITPKB, GABARAPL2, EXOC3L2, SLC35E2B, PLEKHG3, SLC30A3, PRKAA2, ARPP21, ST6GALNAC2, TLR7, TSPAN2, TSNARE1, LRFN5, ATP6V0D1, BRD1, CLDND2, LIN7A, UTP20, CROCC, TMEM181, PADI3, STAB1, FBXO10, IL1R1, BDH2, SUGCT, PLEKHG2, RPH3AL, ZNF844, NAV2, RNF40, PTMS, MAP3K7CL, RANBP9, MYH7, KLHL21, ANGPT4, PSMD7, PLXND1, DRC11, DDX5, REEP2, RASA3, ZNF471, PSCA, ZFAND2B

Column: 41380_2024_2513_MOESM2_ESM.xlsx-Table_S3-UCSC_Reference_Gene_Name
Genes (74): DRC1, ADGRG5, EFR3A, ARHGAP15, DAB2, NOTCH1, FAM120A, VWC2, CNOT12, SH3RF1, AUNIP, NPY2R, CNP, LGALS3, LETM1, TRIM29, FZD4, IL9, GALNT2, RARG, ADARB2, MBOAT1, NGFR, MAOB, NEU1, AJAP1, ARL5C, RRAGA, ACSS1, ZNF141, CLNK, LIMS1, L3MBTL4, SAMD4B, ZNF808, TMEM63A, POMT2, ITGA5, LY6G5C, CLDN7, PTPRE, FDFT1, BEAN1, GAK, CCSER1, UBTD1, STN1, DMRTA2, FAXDC2, CMIP, LRP5, PRKAA2, MAGI2, AP2A2, GNG2, SERINC5, KLF3, ANKRD39, UXS1, DOCK1, SHANK3, METTL8, HDAC1, PRKCA, CDADC1, HDAC4, ADAM19, HOOK1, ARHGAP45, GPR20, ZNF862, ATP10A, AKAP1, ADCYAP1R1

Column: 41380_2024_2513_MOESM2_ESM.xlsx-Table_S4-UCSC_Reference_Gene_Name
Genes (76): UNC5C, VAMP5, ARAP1, SPTBN5, RHBDL2, ETS1, SLC9C1, CFAP299, XIRP1, ARHGAP15, SRF, CLDND2, SMO, TGFBI, LY6G5C, LEP, SCN4A, ADGRD1, ZNF697, SSH2, WNT7A, UGGT2, ZFP28, ANKRD28, F2R, PTTG1IP, FOXR1, GPRC5B, ELOVL1, IFI44L, NKX2-6, TRPM5, ADCYAP1R1, SELPLG, SNAP47, ADAMTS2, WNT3A, ARHGEF3, MAST3, ASB2, FBXO10, WRAP73, EFR3A, PHOX2A, CMIP, SLC35E2B, KLF7, NCAPG2, MAL2, TNNI1, BPIFB2, ITGA5, APOA4, HAND1, MS4A10, HOOK1, TTBK1, ANGPT4, MUS81, ADARB2, CDADC1, EML2, PRKAA2, WWC2, SPARC, STN1, CAMK1G, UBTD1, XYLT1, CNOT12, ABTB2, PTPRE, CST9L, BUB1, ZNF608, STAB1

Column: 41380_2024_2513_MOESM2_ESM.xlsx-Table_S5-UCSC_Reference_Gene_Name
Genes (78): CNTNAP1, LY6G5C, SELPLG, USP7, SLC35E2B, CDC42EP1, DCANP1, SLC36A4, CXCR1, C6orf132, DIP2C, PRKAA2, DGKE, ADARB2, LIF, TRIM40, ITGA5, EGFL8, PADI3, ADCYAP1R1, TBC1D1, UBQLN2, PTPRE, ANGPT4, SCD, EPHB6, RASA3, WNT3A, AS3MT, CPEB3, KLHL42, SLC9C1, XYLT1, SRM, STN1, BCAM, HOOK1, ITPKB, IFI44L, NPY2R, NEIL1, HAND1, NCAPG2, SNAP47, PPP1R14A, ADGRD1, MRC2, SPARC, TTBK1, SCN4A, E2F1, RNASEL, FOXR1, WDTC1, EXOC3L1, KLF7, BPIFB2, TNNI1, HIC1, SUGCT, RARG, EXD3, L3MBTL4, SSH2, SRF, BUB1, NDUFA3, CFAP299, WNT7A, CDADC1, COL1A1, AMZ1, CERS4, CNTNAP5, PTTG1IP, UBTD1, GIPR, ACTN4
